Paper: PMC12220954
Gene lists read by software from the paper's tables and supplementary files (Rummagene). Names were converted to human gene symbols, whatever the organism studied; row order is not kept.

Column: jciinsight-10-187381-s080.pdf-0-C1
Genes (8): C12orf57, C2, C3, C4A, C5, C6, C7, C9

Column: jciinsight-10-187381-s080.pdf-8-Unnamed_2
Genes (11): BAG3, CD69, ELL2, ICOS, JUN, NR4A1, P2RY10, RGS16, SKIL, TGIF1, UBE2S

Column: jciinsight-10-187381-s080.pdf-8-Unnamed_4
Genes (8): BHLHE40, EHD1, GADD45B, MXI1, PLK3, RNF149, STK17B, TNFAIP3

Column: jciinsight-10-187381-s080.pdf-9-Unnamed_5
Genes (13): CEBPB, FOSB, ITGAE, KLF6, MAFF, METRNL, NFATC2, RGCC, RGS2, SLC20A1, SOCS1, ST8SIA4, TBX21

Column: jciinsight-10-187381-s080.pdf-9-Unnamed_6
Genes (14): BTG1, CDK11B, CDKN1A, CLK1, DDX3X, GCH1, GRAP2, ID3, SLC38A2, SMYD3, SPAG9, SUN2, TMX4, USP36

Column: jciinsight-10-187381-s080.pdf-9-Unnamed_7
Genes (9): DNAJA1, IL21R, NR4A2, NR4A3, RGS1, TIPARP, TNF, XCL1, XCL2

Column: jciinsight-10-187381-s080.pdf-9-Unnamed_8
Genes (9): BTG2, DNAJB1, DUSP1, FOS, IFRD1, KDM6B, LITAF, PPP1R15A, VPS37B

Column: jciinsight-10-187381-s082.xlsx-Fig_1C-new_clusters; jciinsight-10-187381-s082.xlsx-Fig_1D-new_clusters; jciinsight-10-187381-s082.xlsx-Fig_S1F-new_clusters
Genes (9): C12orf57, C2, C3, C4A, C5, C6, C7, C9, SUPT20H
